Paper: PMC6851545
Gene lists read by software from the paper's tables and supplementary files (Rummagene). Names were converted to human gene symbols, whatever the organism studied; row order is not kept.

Column: MMI-112-1235-s002.docx-4-Old_Name
Caption: these components based on the prediction made in (van Dooren et al., 2006) (Table **S1**)  Click here for additional data file
Genes (27): RPL29, RPS9, RPS6, RPS15, RPS12, RPS18, RPL28, RPL11, RPS14, RPS11, RPL19, RPL17, RPL24, RPL23, RPL27, RPL21, RPL15, RPS17, RPS29, RPL22, RPS8, RPL14, RPL3, RPL13, RPS5, RPS16, RPL4

Column: MMI-112-1235-s002.docx-4-New_Name
Caption: these components based on the prediction made in (van Dooren et al., 2006) (Table **S1**)  Click here for additional data file
Genes (38): MRPS18C, MRPL22, MRPS22, MRPL24, MRPL41, MRPL13, MRPS9, MRPL47, MRPS14, MRPL11, MRPS17, MRPL54, DAP3, MRPL33, MRPS16, MRPL3, MRPS15, MRPL28, MRPL27, MRPL43, MRPL2, MRPL20, MRPS35, MRPL1, MRPL17, MRPL16, MRPS12, MRPL14, MRPL21, MRPS6, MRPL4, MRPS5, MRPL9, MRPL19, MRPS11, MRPL12, MRPL23, MRPL15
